Paper: PMC10256620
Source: Rummagene, which extracts columns of genes from supplementary tables. Genes are given as human symbols even where the study used another organism, and not in the table's order.

Column: ECE3-13-e10181.pdf-8-Chlorotype; ECE3-13-e10181.nxml--Chlorotype
Caption: study were deposited in the GenBank database under accession numbers listed in Tables 3, **4**  Variable sites and GenBank accession numbers of seven haplotypes of S. grosvenorii based on the sequence of trnH‐psbA and trnL‐trnF cpDNA spacersNucleotide position726C1C2C3C4C5C6C7
Genes (6): C4A, C2, C5, C7, C6, C3
